Paper: PMC12635606
Gene lists read by software from the paper's tables and supplementary files (Rummagene). Names were converted to human gene symbols, whatever the organism studied; row order is not kept.

Column: ol-31-01-15381.nxml-Table_I-Downstream_targets
Genes (10): ALKBH3 CDC27 COL1A1 IRS1 MYC SLFN5 TERT USP39 YTHDC1 YTHDF2

Column: ol-31-01-15381.nxml-Table_II-Downstream_targets
Genes (7): ACAT2 ARG1 IL11 METTL3 NUPR1 PRKN TNFSF9

Column: ol-31-01-15381.nxml-Table_III-Downstream_targets
Genes (6): CCNB1 EFHD2 HECTD2 LUC7L2 RUBCNL ZFP64
